Paper: PMC10302201
Gene lists read by software from the paper's tables and supplementary files (Rummagene). Names were converted to human gene symbols, whatever the organism studied; row order is not kept.

Column: metabolites-13-00764.pdf-0-Primer
Genes (7): IL17F, IL6, IKBKB, IKBKG, GAPDH, TRAF6, IL17A
